Paper: PMC3268596
Gene lists read by software from the paper's tables and supplementary files (Rummagene). Names were converted to human gene symbols, whatever the organism studied; row order is not kept.

Column: fgene-02-00042.nxml--Gene_symbol
Caption: 5%, but 93 genes were different at or below a 30% FDR threshold (Table **A1**)  Expression analysis of the blood RNA between HIV negative drug users and the healthy control groupC15orf26SNRPNDNAH17RNU6-2–SNORD45AGPR15HBG2NDUFS1SELPCLEC1BLOC441873KRTAP1-4NRGNELOVL7OVOS2LOC100271832LYZL1BMP8BHLA-DQA2LOC441120RN5S9TUBB1DAB2
Genes (16): LYZL1 NDUFS1 DAB2 KRTAP1-4 ELOVL7 BMP8B CLEC1B HLA-DQA2 DNAH17 TUBB1 NRGN CFAP161 HBG2 SELP SNRPN GPR15
